Paper: PMC13588814
Source: Rummagene, which extracts columns of genes from supplementary tables. Genes are given as human symbols even where the study used another organism, and not in the table's order.

Column: 41467_2026_77360_MOESM4_ESM.xlsx-Supp_Figure_7e-Unnamed_1
Genes (19): CD5 CD69 FCGR3B CD7 B3GAT1 ITGA4 CCR5 CD9 CD2 CCR4 IL7R CD4 CD27 CXCR3 KLRB1 CD44 CCR7 PTPRC CD28
